Gene lists read by software from the paper's tables and supplementary files (Rummagene). Names were converted to human gene symbols, whatever the organism studied; row order is not kept.

Genes (7): IFI6, IFIT1, IFITM1, ISG15, ISG20, RTP4, SHFL
Column: pntd.0013326.s004.xlsx-Fig1C-Fig_1C_-_A549_induction_of_ISGs_fold-induction; pntd.0013326.s004.xlsx-Fig1F-Fig_1F_-_Vero_E6_induction_of_ISGs_fold-induction

Paper: PMC12270304
